Source: Rummagene, which extracts columns of genes from supplementary tables. Genes are given as human symbols even where the study used another organism, and not in the table's order.

Genes (2411): A3GALT2, A4GALT, AADAC, ABCA1, ABCA10, ABCA12, ABCA6, ABCA7, ABCA8, ABCA9, ABCC2, ABCC9, ABCG1, ABHD12B, ABHD14A-ACY1, ABI3, ABI3BP, ABLIM1, ABLIM2, ABLIM3, ABTB2, ABTB3, ACE, ACER2, ACHE, ACKR3, ACKR4, ACO1, ACOT11, ACOX2, ACSL5, ACSS3, ACTA2, ACTB, ACTG1, ACTG2, ACTN1, ACTR3B, ADAM12, ADAM15, ADAM19, ADAM23, ADAMTS12, ADAMTS15, ADAMTS2, ADAMTS3, ADAMTS4, ADAMTS5, ADAMTS9, ADAMTSL1, ADAP1, ADAR, ADCY7, ADD2, ADGRA2, ADGRB1, ADGRE2, ADGRF1, ADGRF4, ADGRG1, ADGRG3, ADHFE1, ADIRF, ADM, ADM2, ADORA1, ADPRHL1, ADRA1B, ADRA1D, ADRA2A, ADRA2C, ADRB2, ADTRP, AFF2, AFF3, AFP, AGAP2, AGBL1, AGBL2, AGRN, AGTR1, AGXT, AHNAK2, AIF1L, AIM2, AIRE, AK5, AKAP5, AKAP6, AKNAD1, AKR1B1, AKR1B10, AKR1C1, AKR1C2, AKR1C3, ALDH1A2, ALDH1A3, ALDH1B1, ALDH1L2, ALDH3A1, ALDH3A2, ALDH4A1, ALOX15B, ALOX5AP, ALOXE3, ALPK2, ALPL, ALS2CL, ALX1, AMDHD1, AMIGO2, AMN1, AMPD3, AMPH, AMZ1, ANGPT1, ANGPT2, ANGPTL1, ANGPTL4, ANK1, ANKFN1, ANKRD1, ANKRD30B, ANKRD33B, ANKRD37, ANKRD44, ANKRD6, ANKRD63, ANKS1B, ANO1, ANO4, ANOS1, ANXA10, ANXA3, ANXA8L1, AOAH, AOX1, AP1G2, AP1S3, APBA2, APCDD1, APCDD1L, APLN, APLNR, APOBEC3D, APOBEC3G, APOBEC3H, APOD, APOL1, APOL2, APOL3, APOL4, APOL6, APOLTP, AQP1, AQP3, AQP5, AR, ARB2A, ARC, AREG, ARG1, ARGFX, ARHGAP27, ARHGAP30, ARHGAP9, ARHGDIB, ARHGEF17, ARHGEF37, ARK2C, ARL14, ARMC9, ARMH4, ARNT2, ARRB1, ARRDC2, ARSL, ART5, ASAP2, ASB5, ASB9, ASNS, ASPN, ASTL, ASTN1, ATF3, ATG16L1, ATG7, ATG9B, ATP1B1, ATP2A3, ATP2B2, ATP2B4, ATP6V0A4, ATP6V0D2, ATP6V1B1, ATP8A1, ATP8B3, ATP8B4, ATRNL1, ATXN7L1, AUH, AZGP1, B2M, B3GALT2, B3GALT4, B4GALNT2, B4GALNT3, B4GALNT4, B4GALT2, BACH2, BAIAP3, BATF2, BBLN, BCAN, BCAR3, BCAS1, BCAS4, BCL2A1, BDKRB1, BEND3, BEND5, BEST2, BEST3, BEX1, BFSP1, BGLAP, BGN, BHLHE41, BICC1, BICDL1, BIK, BIRC3, BLACAT1, BMAL1, BMP2, BMP3, BMP6, BMPR1B, BNC2, BRINP1, BRINP2, BST2, BTBD3, BTC, BTG2, BTN3A1, BTN3A2, BTN3A3, C10orf105, C11orf52, C11orf86, C11orf96, C12orf56, C16orf54, C16orf86, C16orf89, C17orf107, C19orf33, C19orf81, C1QTNF1, C1QTNF3, C1QTNF5, C1orf116, C1orf198, C1orf54, C2orf66, C3, C3orf70, C3orf80, C4orf33, C5AR2, C5orf46, C6orf15, C8orf34, CA2, CACNA1A, CACNA1H, CACNA1I, CACNG6, CACNG7, CACNG8, CADM1, CADM4, CALB1, CALB2, CALCRL, CALD1, CALML5, CALML6, CALY, CAMK4, CAMKK1, CAMSAP3, CAPN3, CAPN5, CAPS2, CARD10, CARD11, CARD16, CARD6, CARMIL1, CARMIL2, CARMIL3, CASP1, CASP10, CAVIN1, CAVIN2, CBFA2T3, CBR3, CBS, CBX2, CBX7, CCBE1, CCDC141, CCDC15, CCDC190, CCDC194, CCDC33, CCDC34, CCDC38, CCDC39, CCDC68, CCDC69, CCDC78, CCDC8, CCDC80, CCDC85A, CCDC88B, CCDC9B, CCK, CCKAR, CCL20, CCL24, CCL26, CCL5, CCNA1, CCNB3, CCNJL, CCNO, CCRL2, CD14, CD151, CD163L1, CD180, CD226, CD24, CD274, CD300LB, CD302, CD34, CD4, CD52, CD55, CD58, CD68, CD70, CD79A, CD79B, CD80, CD83, CD9, CD96, CD99L2, CDA, CDC42BPG, CDC42EP1, CDC42EP4, CDCA7, CDCP1, CDH23, CDH5, CDH6, CDHR3, CDHR4, CDK15, CDKN2B, CDS1, CEACAM1, CEACAM5, CEACAM6, CELF2, CELF5, CELSR1, CELSR2, CEMIP, CEP72, CERS1, CES1, CES2, CES3, CFAP20DC, CFAP298-TCP10L, CFAP299, CFAP418, CFAP53, CFAP54, CFAP57, CFAP70, CFAP97D2, CFB, CFD, CFH, CFHR1, CFLAR, CGN, CGNL1, CGREF1, CH25H, CHAC1, CHD9NB, CHEK2, CHI3L1, CHI3L2, CHL1, CHMP4C, CHMP5, CHN1, CHN2, CHRM2, CHRM3, CHRNA4, CHRNA5, CHRNA9, CHRNB1, CHSY3, CIMAP1B, CIMAP1D, CIMAP2, CIT, CITED4, CKB, CKLF-CMTM1, CKM, CKMT1A, CKMT1B, CLC, CLCA2, CLDN1, CLDN11, CLDN16, CLDN4, CLDN5, CLDN7, CLEC2B, CLEC2D, CLEC3B, CLEC4A, CLGN, CLIC2, CLIC5, CLIP3, CLMB, CLSTN2, CLTCL1, CLU, CMKLR1, CMPK2, CNFN, CNIH3, CNN1, CNN2, CNN3, CNTN3, CNTNAP1, CNTNAP2, COL10A1, COL11A1, COL12A1, COL13A1, COL15A1, COL16A1, COL17A1, COL1A1, COL1A2, COL21A1, COL22A1, COL23A1, COL25A1, COL27A1, COL3A1, COL4A1, COL4A2, COL4A3, COL4A4, COL4A6, COL5A1, COL5A2, COL5A3, COL8A1, COL8A2, COL9A3, COLGALT2, COMP, COPZ2, CORIN, CORO6, COX6B2, COXFA4L3, CPAMD8, CPE, CPEB4, CPED1, CPLX1, CPNE6, CPT1B, CPZ, CRABP2, CREG2, CRHBP, CRISPLD1, CRISPLD2, CRLF1, CRNN, CRYBA4, CRYBB1, CRYBB2, CRYBG1, CRYGS, CRYM, CSF1, CSF1R, CSF2, CSF2RB, CSGALNACT1, CSMD2, CSRP2, CST1, CST2, CST4, CST6, CSTB, CTHRC1, CTSB, CTSC, CTSK, CTSS, CTSV, CTTNBP2, CUBN, CXADR, CXCL1, CXCL10, CXCL11, CXCL14, CXCL2, CXCL3, CXCL6, CXCL8, CXCR4, CXorf51A, CXorf51B, CYB5B, CYB5R2, CYBA, CYFIP2, CYGB, CYP1A1, CYP24A1, CYP26B1, CYP27C1, CYP2S1, CYP3A5, CYP46A1, CYP4B1, CYP4F11, CYP4F12, CYP4F22, CYP4F3, CYSRT1, CYSTM1, CYTIP, CYTL1, DAAM2, DACT1, DACT3, DAPK1, DAW1, DCDC1, DCDC2C, DCHS1, DCLK2, DCN, DDAH1, DDI2, DDIT4L, DDO, DDR1, DDX60, DDX60L, DEFB103A, DEFB103B, DENND1C, DENND2B, DENND2D, DENND3, DEPP1, DGCR6, DGKA, DGKB, DGKG, DGLUCY, DHRS2, DHRS9, DHX58, DIO2, DIO3, DIRAS1, DIRAS3, DISP2, DKK1, DKK2, DLEC1, DLG3, DLK1, DLX3, DLX5, DLX6, DMBT1, DMD, DMKN, DNAAF19, DNAAF3, DNAH5, DNAI3, DNAJB4, DNAJC12, DNAJC15, DNAJC22, DNER, DNMT3B, DNTTIP1, DOCK10, DOCK3, DOCK4, DOCK9, DOK1, DOK5, DOK7, DPEP1, DPP4, DRAXIN, DRC11, DRC7, DSC2, DSE, DSEL, DSG2, DSG3, DTNA, DTX3L, DTX4, DUOX1, DUOX2, DUOXA1, DUS4L-BCAP29, DUSP1, DUSP14, DUSP15, DUSP19, DUSP4, DUSP5, DUSP6, DUXA, DYNC1I1, DYNLT5, EBF2, EBF4, ECE1, ECEL1, ECM1, ECM2, EDIL3, EDN1, EEF1A2, EEPD1, EFCAB6, EFEMP1, EFHD1, EFNA1, EFNA2, EFNB1, EFNB3, EFR3B, EFS, EGFL7, EHF, EIF2AK2, EIF4EBP1, ELAPOR1, ELAPOR2, ELN, EML2, EML6, EMP2, EMX2, ENAH, ENAM, ENC1, ENDOD1, ENDOU, ENKUR, ENPP1, ENTHD1, ENTREP1, EPCAM, EPGN, EPHA3, EPHA4, EPHB1, EPHB3, EPHX4, EPOR, EPPK1, EPS8L1, EPSTI1, ERAP2, EREG, ERFE, ERMP1, ERVV-2, ESM1, ESPN, ESYT3, ETNK2, ETV1, ETV4, ETV7, EVL, EXPH5, EXTL1, EYA2, F11R, F2R, F2RL1, F3, FA2H, FABP3, FADS2, FADS3, FAIM2, FAM107A, FAM107B, FAM110B, FAM131A, FAM131B, FAM13C, FAM153A, FAM167A, FAM167B, FAM171A2, FAM171B, FAM180A, FAM180B, FAM186B, FAM20C, FAM24B, FAM3C, FAM43A, FAM43B, FAM47E, FAM89A, FAP, FASN, FAT2, FAT4, FBLIM1, FBLL1, FBLN1, FBLN2, FBLN5, FBP1, FBXO2, FBXO27, FBXO32, FBXO39, FBXO6, FCGR2A, FCHO1, FCRL3, FCRLA, FCRLB, FDXR, FER1L6, FERMT1, FERMT3, FETUB, FGD4, FGD6, FGF1, FGF14, FGF16, FGF5, FGF7, FGFBP1, FGFBP2, FGFR2, FGL2, FGR, FHL1, FIGNL2, FILIP1, FILIP1L, FKBP1B, FKBP5, FLG, FLNA, FLOT1, FLRT2, FLT1, FLVCR2, FMNL2, FMO3, FN1, FNDC1, FOLR1, FOLR3, FOSB, FOSL1, FOXC1, FOXI2, FOXI3, FOXN3, FRK, FRMD1, FRMD3, FRMD4B, FRMD7, FRMPD3, FRMPD4, FRRS1L, FRY, FST, FSTL1, FUT1, FUT2, FUT8, FXYD3, FZD2, FZD3, GAB2, GABBR2, GABRB2, GABRB3, GABRD, GAD1, GAL, GAL3ST4, GALNT12, GALNT14, GALNT5, GALNT6, GALNT7, GAP43, GAS1, GAS6, GAS7, GASK1B, GAST, GATA2, GBP1, GBP2, GBP3, GBP4, GBP5, GCA, GCAT, GCH1, GCKR, GCNT1, GCNT3, GCOM1, GDA, GDPD1, GDPD2, GEM, GET1-SH3BGR, GFPT2, GFRA1, GGT5, GHR, GIMAP6, GIPC2, GIPR, GJB1, GJB2, GJB3, GJB4, GJB5, GLB1L2, GLDC, GLIPR2, GLIS1, GMDS, GMPR, GNAI1, GNG11, GNG7, GNGT2, GOLGA7B, GPAM, GPAT3, GPC1, GPC4, GPC6, GPER1, GPLD1, GPNMB, GPR176, GPR183, GPR37L1, GPR39, GPR84, GPR87, GPRC5A, GPRC5B, GPRC5C, GPRC5D, GPX2, GPX3, GRB10, GRB14, GRB7, GREB1, GREB1L, GREM1, GREM2, GRHL1, GRHL3, GRIA1, GRIA3, GRIN1, GRIP2, GRK1, GRK5, GRM2, GSN, GUCY1B1, GUCY2F, GULP1, GXYLT2, GYG2, H1-2, H2AC11, H2AC13, H2AC18, H2AC19, H2AC25, H2AC6, H2BC11, H2BC12, H2BC15, H2BC21, H2BC26, H2BC4, H2BC5, H2BC6, H2BC8, H3C10, H3C6, H4C14, H4C15, H4C5, H4C8, HACD4, HAP1, HAS2, HAUS3, HAVCR2, HBA1, HBA2, HBEGF, HCN2, HDAC9, HECW2, HELZ2, HEPHL1, HERC4, HERC5, HERC6, HES2, HES4, HHAT, HIF1A, HIP1, HLA-A, HLA-B, HLA-C, HLA-E, HLA-F, HLX, HMCN1, HMCN2, HMGA1, HMGCS1, HMGN5, HNF4A, HOPX, HOXB8, HOXC4, HP, HPSE, HRH1, HS3ST3B1, HSD11B1, HSD17B6, HSD3B7, HSF2BP, HSH2D, HSPA4L, HSPA6, HSPB1, HSPB2, HSPB6, HSPB7, HTRA1, HTRA3, HUNK, HYAL1, IBSP, ICA1, ICAM1, ICAM2, ICAM5, ICOSLG, ID1, ID2, IDO1, IER3, IFI27, IFI35, IFI44, IFI44L, IFI6, IFIH1, IFIT1, IFIT1B, IFIT2, IFIT3, IFIT5, IFITM1, IFITM10, IFITM3, IGDCC4, IGF2, IGFBP1, IGFBP2, IGFBP5, IGFBP6, IGFBPL1, IGFL1, IGFL2, IGFN1, IGSF10, IGSF3, IGSF9, IGSF9B, IL11RA, IL12A, IL13RA2, IL15RA, IL16, IL17RD, IL17RE, IL17REL, IL18, IL19, IL1A, IL1B, IL1RAP, IL20RB, IL21R, IL22RA1, IL23A, IL24, IL26, IL2RB, IL2RG, IL31RA, IL32, IL33, IL33R, IL36B, IL36RN, IL37, IL4I1, IL6, IL6R, IL7, IL7R, ILDR1, ILDR2, INA, INHBE, INMT, INPP5D, INSC, INSIG1, INSM1, INSYN1, INTS6L, IRAG1, IRAK2, IRF6, IRF7, IRF9, IRX2, IRX3, IRX5, ISG15, ISG20, ISLR2, ISYNA1, ITGA11, ITGA2, ITGA6, ITGA9, ITGAM, ITGAX, ITGB3, ITGB4, ITGB7, ITGB8, ITGBL1, ITIH2, ITPK1, ITPKA, ITPR3, IVL, JADE2, JAG1, JAKMIP3, JAM2, JCHAIN, JPH4, JUP, KAZALD1, KBTBD11, KBTBD8, KCNA7, KCND3, KCNE3, KCNE4, KCNG1, KCNH1, KCNH3, KCNIP3, KCNJ12, KCNJ15, KCNJ18, KCNJ8, KCNK1, KCNK2, KCNN3, KCNN4, KCNQ5, KCNT2, KCTD15, KCTD16, KCTD20, KIAA0040, KIAA0319, KIAA0753, KIAA1671, KIAA1755, KIF17, KIF1A, KIF26A, KIF26B, KISS1, KISS1R, KLF11, KLF12, KLF2, KLF3, KLF8, KLHDC7B, KLHDC9, KLHL4, KLK1, KLK10, KLK11, KLK12, KLK13, KLK14, KLK5, KLK7, KRT13, KRT14, KRT15, KRT16, KRT17, KRT19, KRT4, KRT6A, KRT6B, KRT6C, KRT81, KRT86, KRT9, KRTAP1-1, KRTAP1-5, KRTAP13-2, KRTAP21-2, KSR1, KYNU, L1CAM, LAMA4, LAMA5, LAMB3, LAMC2, LAP3, LARGE1, LAT, LCK, LCN2, LCNL1, LCP1, LCTL, LDB3, LDHD, LDLRAD4, LEMD1, LFNG, LGALS1, LGALS3BP, LGALS9, LGI3, LGI4, LGR4, LGR6, LIM2, LIN7A, LINGO1, LIPC, LLGL2, LMCD1, LMO2, LMO7, LMOD1, LOC101929614, LOC102724428, LOC102724560, LOC122526780, LONRF3, LOX, LOXL1, LOXL2, LOXL3, LOXL4, LPAR3, LPCAT3, LPCAT4, LRFN1, LRIG3, LRP2BP, LRRC17, LRRC20, LRRC34, LRRC38, LRRC75B, LRRC8D, LRRK2, LRRN1, LRRN3, LSAMP, LSP1, LTBP2, LTBP3, LTF, LTK, LUM, LVRN, LY6D, LY6E, LY6S, LYNX1, LYNX1-SLURP2, LYPD2, LYPD3, LYPD6, LYPD6B, LYPD8, LYZ, LZTS1, MAB21L4, MAF, MAFA, MAFF, MAFK, MAGED4, MAGED4B, MAL, MAL2, MALL, MAMDC2, MAMLD1, MAN1A1, MANEAL, MANSC1, MAOB, MAP2K6, MAP3K21, MAP3K8, MAP3K9, MAP6, MAP6D1, MAPK10, MAPK11, MAPK13, MAPK15, MAPKAPK3, MARCHF3, MARCHF4, MARK1, MARVELD3, MAS1, MASP1, MAST4, MATK, MATN4, MCAM, MCF2L2, MCHR1, MCRIP1, MDFI, MDK, MDM2, MECOM, MEDAG, MEGF6, MEIOSIN, MELTF, MEOX2, MEST, METTL27, MEX3A, MFAP4, MFAP5, MFNG, MFSD11, MFSD2B, MFSD6, MGAM, MGARP, MGAT3, MGP, MICB, MILR1, MINAR1, MISP, MKX, MLKL, MLLT11, MME, MMP1, MMP10, MMP12, MMP24, MMP28, MMP3, MMRN2, MOK, MOV10, MOXD1, MPP7, MPZ, MRGPRE, MRPL53, MRPS6, MSC, MSLN, MST1R, MT1A, MT1G, MT1M, MT4, MTARC1, MTMR11, MTSS2, MTUS1, MUC12, MUC13, MUC16, MUC19, MUC3A, MUC4, MUC5AC, MVD, MX1, MX2, MXRA5, MXRA7, MXRA8, MYBPH, MYCT1, MYD88, MYEOV, MYH14, MYH15, MYL2, MYL9, MYLIP, MYLK, MYO10, MYO15B, MYO18A, MYO18B, MYO1D, MYO1F, MYO1G, MYO5B, MYO5C, MYO7A, MYO7B, MYOM3, MYOT, MYPN, MYRF, MYZAP, NAALADL2, NACAD, NALCN, NALF2, NAMPT, NAP1L2, NBEAL2, NCALD, NCAM2, NCAN, NCEH1, NCF2, NCKAP5, NCOA7, NDN, NDNF, NDP, NDRG1, NDST1, NEBL, NECAB2, NECTIN4, NEDD4L, NEFL, NEK6, NEO1, NES, NET1, NETO1, NFASC, NFATC2, NFATC4, NFE2L3, NFKB2, NFKBIA, NGEF, NGFR, NICN1, NIPAL3, NKD1, NKD2, NLN, NLRC5, NLRP13, NLRP2, NMB, NME4, NME5, NMI, NMNAT2, NMNAT3, NNMT, NOS3, NOSTRIN, NPAS3, NPAS4, NPC2, NPFFR1, NPHP1, NPIPA3, NPPC, NPR3, NPS, NPSR1, NPTX1, NPW, NR1D1, NR4A2, NR5A2, NRARP, NRCAM, NREP, NRIP3, NRK, NSG1, NT5DC2, NT5E, NTN4, NTNG1, NTRK2, NTSR1, NUDT14, NUPR1, NXN, NXPE2, NXPH3, NYAP1, OAF, OAS1, OAS2, OAS3, OASL, OCIAD2, ODAPH, ODC1, OLAH, OLFM1, OLFM2, OLFML2B, OLFML3, OMD, OPTC, OSBP2, OSBPL3, OSBPL6, OSCAR, OSTN, OTOF, OVOL1, P2RX5, P2RX6, P2RX7, P2RY11, P2RY2, P2RY8, P3H3, P3H4, P4HA3, PABPC4L, PADI1, PAG1, PALD1, PALLD, PALM, PAMR1, PAPLN, PAQR5, PARD6B, PARP10, PARP12, PARP14, PARP15, PARP4, PARP9, PARVA, PATL2, PC, PCDH1, PCDH12, PCDH18, PCDH19, PCDHB5, PCDHGA2, PCDHGA3, PCDHGA4, PCDHGA7, PCDHGB4, PCDHGB7, PCDHGC5, PCK1, PCK2, PCLO, PCOLCE, PCOLCE2, PCP4, PDCD1LG2, PDE2A, PDE4C, PDE4D, PDGFB, PDGFRA, PDGFRB, PDK4, PDLIM3, PDLIM7, PDPN, PDZD4, PDZD7, PDZK1IP1, PDZRN3, PECAM1, PEDS1-UBE2V1, PEG10, PELI2, PENK, PERP, PGA3, PGA4, PGA5, PGLYRP2, PHEX, PHF11, PHF7, PHGDH, PHLDA1, PHLDB2, PHOSPHO1, PHYHIP, PI16, PI3, PIANP, PID1, PIEZO2, PIK3AP1, PIK3C2B, PIK3R6, PINLYP, PIR, PITPNM3, PITX2, PIWIL4, PKD1L2, PKDCC, PKIB, PKNOX2, PKP1, PKP3, PLA1A, PLA2G4A, PLA2G4C, PLA2G5, PLA2R1, PLAAT2, PLAAT4, PLAC9, PLAT, PLAU, PLBD1, PLCB2, PLCXD2, PLD1, PLD5, PLEK2, PLEKHA7, PLEKHB1, PLEKHG1, PLEKHG2, PLEKHG3, PLEKHG4, PLEKHG5, PLEKHN1, PLEKHO1, PLPP1, PLPP4, PLS1, PLSCR1, PLXDC2, PLXNA2, PLXNA4, PLXNC1, PMAIP1, PMEL, PMEPA1, PMF1-BGLAP, PMP22, PNMA2, PNP, PNPT1, PODNL1, PODXL, PORCN, POSTN, POU2F2, POU2F3, POU3F3, POU6F1, PPARGC1B, PPDPF, PPFIA2, PPL, PPM1J, PPM1K, PPM1N, PPP1R14A, PPP1R1C, PPP1R3C, PPP1R3G, PPP2R2C, PPT2, PRB1, PRB2, PRB4, PRDM16, PRDM8, PRELP, PRICKLE1, PRKD1, PRKG1, PRLR, PRND, PROCR, PRODH, PROS1, PROSER2, PRPS1, PRR15, PRR16, PRR29, PRR33, PRRG2, PRRG4, PRRT4, PRRX2, PRSS12, PRSS22, PRSS23, PRSS3, PRSS37, PRSS38, PRSS53, PRUNE2, PSAPL1, PSAT1, PSD2, PSD3, PSG5, PSMB8, PSMB9, PSME1, PSORS1C1, PSTPIP2, PTCHD4, PTGDS, PTGER1, PTGES3L-AARSD1, PTGFR, PTGIS, PTGS1, PTGS2, PTHLH, PTK2, PTK2B, PTK7, PTN, PTPN22, PTPRH, PTPRJ, PTPRN, PTPRQ, PTPRR, PTPRZ1, PTX3, PXDC1, PXDN, PXDNL, PXK, PXMP2, PYCR1, PYGB, RAB20, RAB27B, RAB37, RAB38, RAB39B, RAB3IL1, RAC3, RADX, RAET1E, RAET1L, RAG1, RAMP1, RAPGEF3, RARB, RASA4, RASA4B, RASD1, RASGEF1A, RASGRP3, RASIP1, RASL10B, RASL11A, RASSF5, RASSF9, RAVER2, RBFOX3, RBM47, RBPMS2, RCN1, RCN3, RDH5, REC8, RECK, RELB, REM1, RENBP, RERG, RFLNB, RFTN1, RGCC, RGL3, RGMA, RGS16, RGS9, RHBDF2, RHBDL2, RHD, RHOB, RHOBTB1, RHOBTB3, RHOF, RHOJ, RHOU, RHPN1, RIGI, RIMBP3C, RIMS1, RIPK4, RIPOR2, RNASE1, RND1, RND2, RNF128, RNF144B, RNF150, RNF182, RNF208, RNF213, ROBO3, ROBO4, ROS1, RP1, RPL7A, RPS18, RPS6KA1, RPS6KA5, RPS6KL1, RPSA2, RPTN, RRAD, RRAGD, RRAS2, RRM2B, RSAD2, RTL8C, RTL9, RTN4RL1, RTP3, RTP4, RUNX1T1, RUNX3, RYR1, RYR2, S100A10, S100A2, S100A3, S100A4, S100A5, S100P, S1PR1, SACK1A, SACK1B, SALL1, SALL2, SAMD11, SAMD14, SAMD9, SAMD9L, SAMHD1, SASH1, SAT1, SBK2, SBK3, SBSN, SCARA5, SCARF2, SCEL, SCG5, SCGB2B2, SCHIP1, SCIN, SCN1B, SCN2A, SCN3B, SCN4A, SCN7A, SCNN1B, SCRG1, SCRT1, SCUBE1, SCUBE2, SCX, SDC1, SDC2, SDC3, SECTM1, SEL1L3, SELENBP1, SEMA3A, SEMA3B, SEMA3F, SEMA4B, SEMA6A, SEMA6B, SEMA6D, SEPTIN11, SEPTIN3, SEPTIN4, SEPTIN5, SERPINA1, SERPINA3, SERPINA9, SERPINB10, SERPINB2, SERPINB4, SERPINB5, SERPINB7, SERPIND1, SERPINH1, SERTAD4, SEZ6L2, SFMBT2, SFN, SFR1, SFRP2, SFTPB, SFTPD, SGCD, SH3BGR, SH3BP1, SH3PXD2A, SH3RF2, SH3TC1, SH3TC2, SHANK1, SHB, SHC2, SHC3, SHC4, SHFL, SHISA9, SHISAL1, SHOX, SHOX2, SHROOM2, SIGIRR, SIK1, SIRPA, SIRPB1, SLAMF7, SLAMF9, SLC10A6, SLC12A1, SLC12A8, SLC15A3, SLC16A2, SLC16A4, SLC16A9, SLC17A7, SLC1A1, SLC1A2, SLC1A3, SLC1A4, SLC1A5, SLC22A14, SLC22A17, SLC22A23, SLC22A3, SLC24A2, SLC26A7, SLC26A9, SLC27A1, SLC27A2, SLC2A4RG, SLC2A5, SLC30A10, SLC31A2, SLC35E4, SLC35G2, SLC37A1, SLC37A2, SLC38A5, SLC38A8, SLC39A8, SLC43A1, SLC47A1, SLC47A2, SLC48A1, SLC4A11, SLC4A3, SLC52A3, SLC5A10, SLC5A12, SLC5A3, SLC68A1, SLC6A12, SLC6A15, SLC6A16, SLC6A3, SLC6A4, SLC6A6, SLC7A11, SLC7A14, SLC7A2, SLC8A2, SLC8B1, SLC9B1, SLCO1B3, SLCO2B1, SLCO4A1, SLCO4C1, SLIT2, SLIT3, SLITRK6, SLPI, SLURP1, SLURP2, SMAD6, SMARCD3, SMIM24, SMIM43, SMO, SMOC1, SMOC2, SMOX, SMPD3, SMTNL1, SMYD3, SNAI2, SNAI3, SNAP25, SNCG, SNN, SNRNP25, SNTB1, SNURF, SNX21, SNX25, SOD2, SOD3, SORBS1, SORBS2, SORCS2, SORL1, SOST, SOX11, SOX4, SOX6, SOX8, SP100, SP110, SPAG1, SPANXA1, SPANXA2, SPANXB1, SPARC, SPATA6L, SPECC1, SPEG, SPHKAP, SPINK1, SPINT2, SPIRE2, SPMAP2, SPMIP5, SPNS2, SPOCD1, SPON1, SPON2, SPP1, SPR, SPRR2A, SPRR2D, SPRR2E, SPRR3, SPRY2, SPRY4, SPTB, SPTBN5, SPX, SRGAP3, SRPK3, SRRM3, SSC4D, SSC5D, SSPN, SSTR1, SSUH2, ST14, ST6GAL1, ST6GAL2, ST6GALNAC2, ST8SIA1, ST8SIA6, STAC, STAP2, STAT1, STAT4, STC1, STEAP3, STK32A, STK32B, STMN2, STN1, STOM, STON1-GTF2A1L, STRA6, STX11, STX1B, STXBP2, STYK1, SUGCT, SULF1, SULF2, SULT1A1, SULT1A3, SULT1A4, SULT1B1, SULT1C2, SUPT3H, SUSD4, SVEP1, SVIL, SVIP, SYN1, SYN3, SYNC, SYNGR2, SYNPO2, SYT1, SYT12, SYT16, SYT5, SYT7, SYTL2, SYTL3, TAC3, TACSTD2, TAF11L11, TAF11L12, TAFA5, TAGLN, TAGLN3, TAP1, TAP2, TBC1D19, TBC1D3D, TBC1D3E, TBC1D3G, TBC1D8, TBX18, TBX19, TBX3, TCEAL7, TCF7L1, TCHH, TCN2, TDRD7, TDRD9, TDRKH, TEC, TECTA, TECTB, TEK, TENM2, TENM3, TESMIN, TET1, TEX9, TFCP2L1, TFPI, TFPI2, TGFA, TGFB1I1, TGFBI, TGFBR1, TGFBR3, TGIF2, TGM1, TGM2, TGM3, TGM5, THBD, THBS1, THBS2, THBS3, THEMIS2, THY1, TIAM1, TIE1, TIMP1, TIMP2, TIMP4, TINAGL1, TLCD3A, TLE2, TLL1, TLL2, TLR1, TLR10, TLR3, TLR4, TLR6, TM4SF1, TM4SF18, TM4SF19, TM4SF20, TM7SF2, TMBIM1, TMC1, TMC5, TMC6, TMC7, TMC8, TMCC3, TMEM100, TMEM102, TMEM119, TMEM130, TMEM132A, TMEM132B, TMEM140, TMEM158, TMEM171, TMEM190, TMEM217, TMEM239, TMEM244, TMEM26, TMEM51, TMEM59L, TMEM62, TMEM8B, TMEM98, TMIGD3, TMOD1, TMPRSS4, TMPRSS9, TMSB15A, TMT1A, TMTC1, TNC, TNFAIP2, TNFAIP3, TNFRSF10A, TNFRSF10B, TNFRSF10C, TNFRSF10D, TNFRSF11A, TNFRSF13C, TNFRSF19, TNFRSF1B, TNFRSF21, TNFRSF8, TNFRSF9, TNFSF10, TNFSF13, TNFSF13B, TNFSF18, TNFSF9, TNIK, TNNC1, TNNI3, TNNT1, TNS4, TNXB, TOX, TP53I11, TP63, TP73, TPD52, TPK1, TPM1, TPM2, TPM4, TPPP, TPPP3, TPRG1, TRABD2A, TRAF5, TRANK1, TREX1, TREX2, TRH, TRIB3, TRIM14, TRIM17, TRIM21, TRIM22, TRIM25, TRIM29, TRIM34, TRIM38, TRIM47, TRIM5, TRIM54, TRIM58, TRIM69, TRIM7, TRIML2, TRMT9B, TRNP1, TRPC6, TRPC7, TRPV3, TRPV4, TSC22D3, TSPAN1, TSPAN10, TSPAN11, TSPAN13, TSPAN15, TSPAN18, TSPAN2, TSPAN32, TSPOAP1, TTC22, TTC9, TTYH3, TUBA4A, TUBB3, TUBB4A, TWIST1, TWIST2, TXLNB, TXNIP, TYMP, UAP1L1, UBA7, UBAP1L, UBE2L6, UCP2, UHRF2, UNC13A, UNC5C, UPK1B, UPK3B, USH1C, USP18, USP29, USP53, USP54, VAMP8, VASH2, VCAM1, VDR, VEGFC, VEPH1, VGF, VGLL3, VIPR1, VIPR2, VKORC1, VRK2, VSIG10L, VSIG2, VSIG8, VWA1, VWCE, VWF, WFDC1, WFDC3, WFDC5, WFIKKN2, WNT16, WNT2, WNT5B, WNT7A, WNT9A, XAF1, XDH, XIRP1, XRCC4, ZBED2, ZBTB16, ZBTB32, ZBTB46, ZBTB7C, ZC2HC1C, ZC3H11D, ZC3H12A, ZC3H12C, ZCCHC2, ZDHHC11, ZDHHC11B, ZFHX4, ZFP42, ZFP92, ZMAT1, ZNF114, ZNF121, ZNF185, ZNF233, ZNF267, ZNF274, ZNF280A, ZNF281, ZNF385A, ZNF396, ZNF467, ZNF469, ZNF618, ZNF620, ZNF699, ZNF703, ZNF704, ZNF711, ZNF728, ZNFX1, ZPLD1, ZSCAN16, ZYX
Column: 13287_2026_5193_MOESM2_ESM.xlsx-prMSCs_vs_P10_MSCs-ensembl_gene_id

Paper: PMC13689244 (part 2 of 3)
